Paper: PMC5826337
Gene lists read by software from the paper's tables and supplementary files (Rummagene). Names were converted to human gene symbols, whatever the organism studied; row order is not kept.

Column: Data_Sheet_4.CSV--Ensembl_Annotation; Data_Sheet_4.CSV--Phylogenetic_Annotation
Caption: Click here for additional data file
Genes (12): S100A7, S100A12, S100A8, FLG2, S100A7A, CRNN, S100A9, RPTN, HRNR, S100G, S100B, FLG
